Gene lists read by software from the paper's tables and supplementary files (Rummagene). Names were converted to human gene symbols, whatever the organism studied; row order is not kept.

Genes (8): BAAT, CAT, JMJD6, LRPAP1, RBM8A, SEA, SERPINA1, SGCA
Column: main.nxml--Unnamed_0; main.nxml--Constructs
Caption: from 0.954 to 0.987. Therefore, internal reliability is ensured for all the constructs (see **Table 2**)  Composite Reliability, Factor Loading, and AVEAATTARPSRETPCATDIPTUTSEABATADLRAPBNE

Paper: PMC9998294
